Paper: PMC12859601
Gene lists read by software from the paper's tables and supplementary files (Rummagene). Names were converted to human gene symbols, whatever the organism studied; row order is not kept.

Column: main.nxml-Table_2-Gene
Genes (10): COL10A1 ACAN BGLAP COL2A1 SOX5 RUNX2 VCAN COL1A1 SOX9 GAPDH
